Paper: PMC6721705
Gene lists read by software from the paper's tables and supplementary files (Rummagene). Names were converted to human gene symbols, whatever the organism studied; row order is not kept.

Column: cells-08-00905.nxml--Protein
Caption: blocks proper neuroectodermal differentiation confirming the functional role of cilia in autophagy regulation [43]. **Table 1**  Proteins involved in the control of both ciliogenesis and autophagyIFT20IFT88KIF3AVPS15RPGRIP1LINPP5EPCM1OCRLFLCNHTT
Genes (10): RPGRIP1L, FLCN, OCRL, IFT20, INPP5E, PIK3R4, PCM1, KIF3A, HTT, IFT88
